Paper: PMC6630776
Gene lists read by software from the paper's tables and supplementary files (Rummagene). Names were converted to human gene symbols, whatever the organism studied; row order is not kept.

Column: pathogens-08-00059.nxml--Genes
Caption: gene-specific primers (Integrated DNA Technologies, Skokie, Illinois) used in this study are listed in **Table 2**  Gene specific primersTNF-αIL-1raIL-1bCXCL1CXCL2CXCL3CXCL8CCL3CCL4GAPDH
Genes (8): CCL3 CCL4 CXCL1 CXCL2 CXCL3 CXCL8 GAPDH IL1RN
